Paper: PMC11978776
Gene lists read by software from the paper's tables and supplementary files (Rummagene). Names were converted to human gene symbols, whatever the organism studied; row order is not kept.

Column: 41598_2025_96740_MOESM2_ESM.xlsx-S4-Unnamed_21
Genes (7): S1PR2, PNCK, FGB, EFEMP1, MAD1L1, SCAND1, RGS13
